Paper: PMC13601173
Gene lists read by software from the paper's tables and supplementary files (Rummagene). Names were converted to human gene symbols, whatever the organism studied; row order is not kept.

Column: 10495_2026_2439_MOESM5_ESM.xlsx-S4_MR_22_Genes-Gene
Genes (21): ARHGEF12, BST2, C1QTNF6, CD63, CFAP36, CNN3, CYBRD1, EMP3, GAPDH, GINM1, GLG1, GRHPR, HES4, HIP1, HSP90B1, IL1R1, LDB2, MPZL1, SPATS2L, TAX1BP3, TGFBI
